Paper: PMC6723528
Source: Rummagene, which extracts columns of genes from supplementary tables. Genes are given as human symbols even where the study used another organism, and not in the table's order.

Column: genes-10-00564.nxml--Name
Caption: top three interactions of NNK with its target biomolecules, namely CDK7, CCNA1, and CDKN1B. **Table 5**  Key proteins and their roles in cell cycle regulationCDK7CCNA1CDKN1BCASP8CHEK2PLK1BIDHSP90AA1BRCA1CDK1CDK2CCNB1CHEK1RPA2ATMCDK4TFDP1TP53RB1RPA1
Genes (21): HSP90AA1 CDK2 RB1 CHEK1 BRCA1 TP53 CCNA1 CDK4 RPA2 CASP8 CDKN1B CHEK2 TFDP1 ATM PLK1 CCNB1 CDK1 PYCARD BID RPA1 CDK7

Column: genes-10-00564.nxml--Protein
Genes (20): HSP90AA1 CDKN1B BID CHEK1 CHEK2 RPA2 CDK2 CDK7 RB1 CDK1 PLK1 CCNA1 ATM CDK4 CCNB1 TP53 BRCA1 TFDP1 RPA1 CASP8
